Paper: PMC13811106
Gene lists read by software from the paper's tables and supplementary files (Rummagene). Names were converted to human gene symbols, whatever the organism studied; row order is not kept.

Column: v1.xml-Table_1-Gene
Genes (22): ARHGEF9 CACNA1A DLGAP2 DPP6 FLNA GABRB3 GNAS GPC4 HLA-DRB1 LAMA1 MUC4 PLXNA3 PON1 RAI1 RLIM SAMD11 SLITRK5 SYP TBX1 TMLHE ZBTB16 ZNF711

Column: v1.xml-Table_2-Gene
Genes (16): AGO2 ARHGEF10 CACNA1A CTNND2 DLGAP2 DPP6 FGF14 GABRA5 GRID2 GRM7 IL1RAPL2 MED13L MUC12 PRKD1 RNF38 SOX5

Column: 12920_2026_2512_MOESM1_ESM.xlsx-AnnotSV_ASDunique_SFARIgenes_cu-Gene_name
Genes (196): ABAT ABCA13 ABCA7 ADCY5 ADK AFF2 AGAP1 AGO2 ANK3 ANKS1B APBA2 ARHGAP11B ARHGEF10 ARHGEF2 ARID1B ARID2 ASMT ASTN2 ATP2B2 BAIAP2L1 BBS4 BTAF1 CACNA1A CACNA1B CACNA1C CACNA2D3 CACNG2 CAMK2B CBX1 CCDC85C CCDC88C CCSER1 CD276 CELF2 CELF4 CERT1 CHRM3 CHRNA7 CLIP2 CNOT1 CNTN4 CNTN5 CNTNAP5 CSMD1 CTNNA3 CTNND2 CUX1 CYLC2 DCC DEAF1 DEPDC5 DGKI DIP2C DIPK2A DISC1 DLGAP1 DLGAP2 DNAH10 DOCK1 DPP6 DPYD DSCAM EHMT1 EPHB2 ERG ESRRB EXOC6 FBXL13 FGF14 FHIT FOXP1 FOXP2 FRK FRYL G3BP2 GABBR2 GABRA3 GABRA5 GABRG3 GGNBP2 GLIS1 GLRA2 GPC5 GPC6 GPHN GRID2 GRIK3 GRIK4 GRIN2A GRM5 GRM7 GUCY1A2 HAT1 HCN1 HDAC4 HERC2 IL1RAPL1 IL1RAPL2 IMMP2L INTS1 KANSL1 KATNAL2 KCNQ2 KDM2A KDM5B KDM6A KDM6B KIF1A KIRREL3 KMT2C LOC107986982 LOC124902361 LRBA LRP1 LRRC17 MACF1 MACROD2 MAP4K4 MARK1 MED13L MEGF11 MINK1 MSRA MUC12 MYO16 MYT1L NAALADL2 NAV2 NCKAP5 NCOR1 NEGR1 NF1 NFIB NOTCH1 NRCAM OPHN1 PACS2 PARD3B PATJ PAX5 PCCA PDE1C PDE3B PHF2 PHF3 PHRF1 PLAUR PLCB1 PLXNA4 PNPLA7 PRKAR1B PRKD1 PRKN PTPRT PXDN RANBP2 RBFOX1 RGS7 RNF38 ROBO2 RORA RPS6KA2 SCN9A SDC2 SH3RF3 SHANK2 SHANK3 SHOX SLC25A12 SNTG2 SOX5 SRGAP3 SYN2 SYNE1 SYT1 TAF4 TBC1D5 TBCEL-TECTA TECTA TMEM80 TRAPPC9 TRPC4 TRPM3 TSHZ3 U2AF2 UBR1 UNC5D UNC79 UNC80 USH2A USP7 VSIG4 ZC3H12B ZFHX3 ZNF385B ZNF713
